Gene lists read by software from the paper's tables and supplementary files (Rummagene). Names were converted to human gene symbols, whatever the organism studied; row order is not kept.

Genes (7): F8, TMEM187, HAUS7, MBLAC2, TMEM116, GLB1L, FGD1
Column: pone.0236338.s003.docx-0-Primer
Caption: Primers for shortlisted genes were designed (Table 2; **S3 Table**)  List of unqualified primers.(DOCX)  Click here for additional data file

Genes (18): F8, TSGA10, NANP, PLEKHM3, FGD1, RIC8B, TMEM116, ACY1, PPP1R3B, PTCD2, HAUS7, NAT1, MBLAC2, ANKRD26, JMJD4, TMEM187, GLB1L, FBXW9
Column: pone.0236338.s006.docx-0-HGNC_symbol
Caption: term filtration, disease association and CQR to lead to a final of 19 genes (**S6 Table**)  List of selected genes.(DOCX)  Click here for additional data file

Genes (41): PGM1, GUSB, BCR, B2M, ACTB, RARA, RPLP2, SOX5, PGGT1B, SF3A1, NPM1, CD8A, PCNA, RPL13A, KLF4, ALB, RPLP0, UBQLN2, RPL37A, HPRT1, PSMB6, G6PD, RPL30, UQCRC2, HMBS, ABL1, PSMC4, PPIA, PGK1, STAT3, YWHAZ, MRPL19, UBC, TERT, TBP, GAPDH, PRKG1, TFRC, KMT2C, MTIF2, CYCS
Column: pone.0236338.s001.docx-0-Gene
Caption: in haematological malignancies concluded that mostly conventionally used “house-keeping” genes are still being deployed (**S1 Table**)  List of reference genes in literature.(DOCX)  Click here for additional data file

Genes (10): ANKRD26, NAT1, PLEKHM3, RIC8B, FBXW9, TSGA10, NANP, JMJD4, PTCD2, PPP1R3B
Column: pone.0236338.s007.docx-0-Gene
Caption: each algorithm was used to create comprehensive stability ranking of all the candidate RGs (**S7 Table**)  Individual and combined stability rank and scores of candidate reference genes.(DOCX)  Click here for additional data file

Paper: PMC7423076
